Paper: PMC7403930
Source: Rummagene, which extracts columns of genes from supplementary tables. Genes are given as human symbols even where the study used another organism, and not in the table's order.

Column: ECAM2020-8508491.nxml--Protein
Caption: 20 conformations were obtained. The binding energy scoring and docking parameters are shown in **Table 1**  Molecular docking of eight proteins and four componentsQuercetinGSK3BDPP4PPARGCCNA2ARPTGS2ESR1MAPK14
Genes (8): AR DPP4 PPARG PTGS2 MAPK14 GSK3B ESR1 CCNA2
